Paper: PMC8474405 (part 9 of 11)
Gene lists read by software from the paper's tables and supplementary files (Rummagene). Names were converted to human gene symbols, whatever the organism studied; row order is not kept.

Column: mmc16.xlsx-CCLE_SCLC_IO360_Gene_TPMs-Unnamed_0
Caption: T cell-inflamed GEP SCLC_NSCLC Gene TPM
Genes (760): CD86, BNIP3L, FPR1, IL10, EGFR, TMUB2, HLA-DOB, XCL1, VCAN, IL6R, FCGR3A, PTCD2, IL16, COMP, GIMAP4, ERBB2, PROM1, DUSP1, NECTIN2, IL22RA1, API5, XCL2, FAP, SBNO2, CD274, HDAC4, MS4A2, BID, CLEC4E, ROCK1, PRR5, BIRC3, CENPF, IL11RA, HRAS, CCL13, TAPBP, KIF2C, RPS6KB1, TNFSF18, CCL21, THY1, GMIP, MFGE8, HLA-DMB, IL6, MAGEA12, PIAS4, PF4, WNT5A, CDH5, TNFSF13B, MYCT1, PDGFB, KIR3DL2, PRLR, SDHA, MAP3K8, RAD50, TLR9, CD58, CYBB, IL11, TBC1D10B, PLA1A, FGFR1, ENTPD1, GZMB, THBD, PIK3CG, ICAM3, SNCA, CD80, BCL2, VEGFC, MSH6, CD300A, AXL, IL10RA, IRF9, PLOD2, IL2RA, PIK3CA, PARP12, MYC, IL2RG, PMS2, POLD1, LTB, C1QB, FCRL2, IL1A, HLA-C, C7, PFKFB3, DEFB134, TGFB3, NRDE2, FLNB, CD96, HLA-DQB1, IRF1, SAMSN1, IL21R, PDGFA, PVRIG, MELK, EIF2B4, NECTIN1, ARNT2, KIR3DL1, FAS, IFI27, ANGPT1, LILRB4, IRF7, CNTFR, AXIN1, COL11A2, MAGEA3, HSD11B1, IRF4, PFKM, ITGAX, PIK3R1, JAG1, GNG4, BRD4, HLA-DQA1, TIE1, TRIM21, RASAL1, KLRK1, IER3, PRKCA, MMP7, CCNB1, HDAC11, BBC3, MXI1, TBXAS1, CD163, MARCO, CCL1, MFNG, EGR1, OAZ1, CDKN1A, IFI35, TSLP, FCGR1A, IFT70A, ICAM5, PTGS2, C5AR1, OLR1, COL6A3, MLH1, WNT3A, OLFML2B, HLA-F, TREM1, VEGFA, WNT5B, JAG2, RIPK1, CD74, CD6, NOD2, KLRB1, CXCR6, APOE, PVR, WNT2, EPM2AIP1, PGPEP1, CDK2, DNMT1, RAD51C, TCL1A, HLA-E, RASGRF1, CD48, LGALS9, ITPK1, C5, TNFRSF4, LAG3, COXFA4L2, GHR, CXCL13, CD276, TNFRSF10D, NGFR, TBP, IFIH1, S100A9, RICTOR, S100A8, TLR8, TLR2, BLM, PLA2G2A, MS4A4A, CDH2, TLR3, EGF, TNKS, CD47, TNFSF12, DNAJC14, LRRC32, TGFB1, TREM2, CD28, BAD, STAT2, IFIT1, CSF3R, SOX10, NFKBIA, CCND2, EIF2AK2, GBP2, PSMC4, TIGIT, CD3G, NFATC2, CSF3, IKBKB, HCK, BBS1, TNFRSF11A, HEY1, GIMAP6, NFIL3, TNFAIP3, PTGER4, KLRD1, CPA3, LY9, TNFRSF11B, VSIR, CDKN1C, CXCL1, MAML2, REN, NEIL1, CCL2, CEP55, NBN, WNT11, FOSL1, TNFSF4, ITGB2, BNIP3, CD14, HLA-DRB1, NT5E, TNFRSF17, CXCL6, CDKN2A, OTOA, CDH1, CXCL11, C2, SLC2A1, FADD, PIK3CD, TGFBR1, IL1R2, TGFBR2, RIPK3, TLR7, SIGLEC5, JAK3, FCN1, HELLS, GPSM3, CD1C, BRCA2, ATM, HMGA1, CD247, TAF3, PSMB8, IFNG, DIPK2B, DTX4, CDC20, PUM1, CD68, MAPK10, ELOB, APH1B, HIF1A, STAT1, STAT4, PPARGC1B, RIPK2, CD19, ICAM1, IL12RB2, ANLN, NOTCH1, HLA-A, VHL, CD69, IRF3, HLA-DRB5, TWIST1, CCL7, KAT2B, SELE, TNFRSF1A, ITGAL, HLA-DMA, ZEB2, S100A12, BTLA, FZD9, CCND1, HNF1A, MET, CTSS, MAGEC2, OAS3, CGAS, PSMB9, RNLS, PNOC, SELP, TLR4, ARID1A, CD40LG, ID4, PIK3R2, TDO2, CCL19, MAGEB2, IRF5, CD2, BATF3, CXCR3, CCL22, HLA-DPA1, SFRP1, GBP1, TICAM1, NFKBIE, EDN1, ITGAV, IDO1, MRE11, DPP4, EOMES, UBE2T, LYZ, FGF13, PC, TYMP, PDCD1, TLR1, IFIT3, ULBP2, ROBO4, SFRP4, IHH, FPR3, TNFSF13, PKM, INHBA, NCR1, CCR5, IL1B, DAB2, LTBP1, B2M, ACVR1C, CD5, BCAT1, TLK2, PDZK1IP1, CXCR4, DEPTOR, BIRC5, CTLA4, LILRA1, ALDOC, GLI1, ITGB3, TNFAIP6, FCGR3B, VCAM1, HDAC5, RSAD2, LCK, SIRPB2, BRIP1, TRAF1, IFITM1, MAP3K5, CDC25C, CCND3, GOT2, TYMS, CSF2RB, LIF, IL2, RELA, UBE2C, CD44, F2RL1, CSF1, APLNR, RPL23, SLAMF7, CLEC14A, DKK1, CDK6, ROR2, IL2RB, FCGR2B, CD8B, KDR, DLL1, MAGEC1, MS4A6A, OASL, C1QA, BAMBI, FBP1, RUNX3, CD3E, FCAR, HMGB1, IL4, SH2D1A, CXCL8, CCNA1, AQP9, SYK, GUSB, NF1, IL33, IRF8, HDAC3, CXCL5, STING1, HLA-DPB1, SIRPA, CD8A, GAS1, HLA-B, CXCL10, SPRY4, E2F3, PALMD, IFNGR1, CD7, ARG1, MLANA, FOXP3, ARG2, STC1, APOL6, H2AX, DDB2, TPM1, HLA-DRA, OAS1, TCF3, LY96, TMEM140, TNFRSF18, MICB, SRP54, PDCD1LG2, MX1, COL4A5, PPARG, CD244, NFKB1, MS4A1, TNFRSF10B, TNF, SNAI1, NRAS, PTPRC, GZMK, CTAG1B, TLR5, CCR4, GPR160, CD209, CTSW, CD36, FASLG, SLC1A5, HLA-DQA2, HAVCR2, BLK, CXCL12, RORC, CASP1, PARP9, AREG, PCK2, LDHA, STK11IP, TP53, BAX, CX3CL1, LAMC2, MMRN2, MAGEA4, MICA, TPSAB1, EZH2, ABCF1, SERPINH1, TRAT1, P4HA1, HLA-DOA, ZEB1, PRKACB, MKI67, ITGB8, RELB, RELN, CEBPB, PTPN11, NOS2, PRKX, CD40, WDR76, ERCC3, WNT4, TNFRSF1B, GLUD1, STAT3, NOTCH2, ATF3, APC, PSMB10, MYD88, PRF1, VTCN1, ZC3H12A, CXCL16, SFXN1, SLC11A1, HES1, LILRB2, MAGEA1, RB1, CD3D, PTEN, IL1RN, CD79A, FUT4, BCL6B, TNFSF9, SPP1, SPIB, CTNNB1, ADGRE1, MMP1, TNFRSF10C, NFKB2, EXO1, RAD51, ANGPTL4, CD27, CRABP2, TWF1, CCNO, FGF9, CLEC7A, MMP9, DUSP5, WNT7B, IFI6, IL18, CXCL14, SERPINA1, LILRA5, LAIR1, FLT1, IFITM2, ITGA1, CBLC, CD70, NFAM1, CD4, SLC7A5, LAMB3, DUSP2, HERC6, CASP3, TNFRSF14, UBA7, EPCAM, IRF2, TBX21, SMAP1, COL5A1, TNFRSF8, TWIST2, FGF18, WNT10A, NCAM1, ICOSLG, CMKLR1, BCL2L1, SELL, CSF1R, P2RY13, ITGAM, SIGLEC8, ITGA4, IFNA1, GZMA, OAS2, CDKN2B, NLRC5, CD38, NID2, SERPINB5, CXCR2, FAM124B, SOCS1, IFNAR1, DTX3L, ISG15, CHUK, CSF2, FCGR2A, ANGPT2, TNFSF10, SGK1, CX3CR1, CD79B, HK1, ENO1, ITGA6, FSTL3, SLC16A1, ADAM12, FYN, COL17A1, IL17A, NKG7, ICOS, ITGA2, SHC2, IGF2R, RPL7A, CLEC5A, TPI1, GNLY, FZD8, ADORA2A, GOT1, IL34, IL18R1, COL11A1, BRD3, AKT1, EIF4EBP1, IL24, RPTOR, GPC4, CXCL3, BRCA1, CASP8, P4HA2, KRAS, PDGFRB, FCGRT, PSMB5, IL7R, PRKAA2, RBL2, BMP2, KIR2DL3, JAK2, IL15, VEGFB, POLR2A, TNFRSF25, CDH11, ADM, WNT2B, MGMT, CCR2, DLL4, SOX2, TAP1, ZAP70, ALDOA, SAMD9, TNFRSF9, TGFB2, CASP9, CEACAM3, SIGLEC1, RRM2, PDK1, CXCL2, UBB, TAPBPL, GZMM, LAMA1, MAP3K7, NLRP3, IFI16, IFNGR2, LOXL2, CXCL9, ICAM2, HDC, TFRC, TAP2, MSH2, CCL8, SOX11, MAGEA6, THBS1, GZMH, HK2, CES3, GBP4, EIF5AL1, PIK3R5, ERO1A, LDHB, MAP3K12, ITGAE, TNFSF8, ESR1, JAK1, KIT, MTOR, PARP4, IL32, GLS, MRPL19, G6PD, SF3A1, A2M, CCL20, CST2, SREBF1, SMAD5, FANCA, IFIT2, CCNE1, GLUL, CD84

Column: mmc14.xlsx-SNVS_and_indels-Gene_refGene
Caption: ctDNA SNVs, indels and CNVs in Patient SCLC 5
Genes (718): CMYA5, LNX2, GNA12, BBX, WRNIP1, ANAPC1, QRICH2, CDKL5, MMP15, JMY, L2HGDH, CCL11, NLRP8, ZNF844, DCP1A, IQSEC3, PHKA2, DDX60, TNFRSF4, ALOX15B, COL9A1, CLEC10A, TIA1, PBOV1, MTNR1B, CD163L1, AR, RB1, MAN1B1, CD99L2, TCEAL6, LRRC32, PSG11, AS3MT, SMR3A, PLEC, CGREF1, COL4A6, ZNF253, CRNN, B3GNT9, GAS2L2, TWF1, UBC, MYO18B, SST, ZNF12, ZNF57, ZNF675, B3GALT6, DGKG, APLP1, ACAP3, TCHH, SSC5D, TPR, LRRC7, SYNGAP1, ARHGEF9, SNORC, CCDC188, RUFY3, LPO, SEZ6L, SPATA31A3, PGAM4, GH2, TOGARAM2, SCN1A, PRR12, RIMS1, GPN1, OR6N1, UBXN6, RNASE7, LILRA4, ZNF141, FEZ1, ZNF418, IMPDH1, DUOX2, ZEB1, ZSCAN32, FBXL7, DYNC1H1, ATP8B2, NPIPB11, DSP, MAP4K3, LRP3, MYO9B, AKR1C2, HTT, FANCD2, MTMR11, NYX, USP48, ITPKC, NCAN, POLDIP2, VPS13C, OLIG1, TMED3, USF3, GATA4, KDM5A, BRWD3, PRB4, ZNF878, PAGE5, STYK1, POM121C, MUC16, OR11H12, TPCN2, DMRT3, SOX21, FBXO8, TUBB8, TDRKH, NTRK1, MPP1, ADAMTS2, GABRE, SETD1A, ANKRD11, PHF14, FBXW10B, ZNF221, BTBD1, NT5C1A, OR51A4, GABRA3, PCTP, ZNF536, RIT2, PLD1, OR52I2, HNRNPH1, PRG4, CDCA2, ZNF564, LIMA1, ZNF775, FRMPD3, LRRC4B, NEB, FAM171A1, SART1, TRDN, PELP1, SLCO4A1, DDX60L, KRTAP5-5, ATP8B4, SPG7, LRP1B, POLR2J3, ZNF469, SLC9A3, IL31RA, PCDHB5, DCAF12L1, VWC2, SPEF2, NFE2, SETD1B, MYLK4, TMEM52B, IGSF22, SACK1G, CADM3, ZBTB47, TECPR2, L1CAM, HLA-B, OR13A1, PRAMEF4, A2M, FTSJ1, PERM1, FBXL16, TTC38, UBB, PRDM9, SMYD1, KRTAP10-3, ALDH1L1, HAPSTR1, TRDMT1, FHOD3, MYCL, ANAPC5, FZD8, ZAN, PNPLA7, PTH2R, VWA3A, SLC23A2, HMCN1, CIAO3, RADIL, ZNF555, PAX2, IGFN1, KIF1B, TAS2R10, NPC1L1, OR8B3, PLXNA3, SNX19, OPCML, RYR2, ALOX12, SPHKAP, PABPC5, LHFPL1, RALYL, COL1A2, LHFPL4, PIGZ, CT47A6, HEPHL1, IL17REL, ZFP82, FAM47B, IGSF1, HNF1A, PRB2, WASHC2A, LCN8, PLPP4, TROAP, PPP1R10, KRTAP5-4, TENM1, ACSM4, VANGL1, TMF1, LMTK3, VPS11, ZNF681, PSG3, NKX2-6, ZNF195, RNF31, SLC25A12, TNFRSF11B, LAMB4, RRP7A, KBTBD6, ZNF860, ACAN, PCDHA10, TXNDC2, CES3, IGBP1, GRIN2A, APOA4, ZNF93, ERCC2, MAPK11, CHCT1, SLC25A51, ADGB, PLXND1, TNK2, STRADB, USP38, SLC26A4, ANK2, ZCCHC12, PAH, DACT1, IER3IP1, MS4A14, ADAM9, ZNF729, OBSCN, NHLRC2, MEF2D, OR51A2, TIMELESS, SLC52A2, RBMXL3, SLPI, KIAA0825, DDX23, TTPA, MGAT4B, ZNF776, PCDHB2, ADAMTS15, CRACD, RNF217, CAPN15, WDFY4, ZNF468, ADAMTS14, SANBR, PAK1IP1, NPIPA1, BSN, DMD, RELN, ITGA2, GOLGA8B, C1QTNF6, DNAJC13, PPP6R2, NCOR2, CAMK2D, MDC1, ZSCAN25, SEMA3E, RPTN, ABCD1, AK2, TKTL2, PLK2, OSGEP, ZNF283, SPATA7, PLEKHH3, PFKFB1, NLRP5, CDK11A, FAM135B, ITSN2, ZNF551, ZNF613, MAFK, MFGE8, MAN2C1, ELAVL2, CUL4B, PDE4A, SLC4A11, GPR32, KRTAP5-10, LRRN2, RYR1, CEP162, SLCO1C1, GK, IL1RAP, SLC35G6, MUCL3, ADGRA1, F2RL1, HCN3, CRMP1, COL21A1, FOXK2, USF2, IGSF3, PTCD1, CCDC43, C8orf34, EXOC3L4, SCN10A, VCX, FFAR2, OXSR1, NDUFAF4, SACS, HSPA1A, GARIN5B, SCN9A, GLIS1, LRFN2, PTTG2, CD2AP, ATP10A, LHB, WTAP, RXRA, ATP10D, STK32C, CFAP69, ZNF836, MUC12, HIVEP1, ZNF679, ZNG1A, SON, OR10G2, AHNAK, AAR2, RTL5, TRIM61, GPRASP1, SERPINE1, CLTB, CHST4, LILRB3, DNAJB14, NUTM2F, RHBDF1, STEAP1, SPECC1, MUC19, PCDH11X, MIA2, AKAP13, LRCH1, WHR1, RPH3AL, NRSN1, SLC35F1, RASSF10, MUC7, SRP72, CPM, ARHGAP33, PLN, SLC25A28, PSG5, C1orf226, HMGA2, TBC1D25, PACRG, SAGE1, OR2T11, FERD3L, ZNF347, KLHDC7B, ADGRF5, AQP7, ZNF749, TIMM50, USP19, F5, IFT70A, FSCB, INO80, NFASC, PMFBP1, DEK, SLX4, TASOR2, FGL2, IQSEC2, GPIHBP1, ZNF43, OR8K3, PRAMEF11, CSPG4, PCDHGA3, ZNF181, CUX1, NID2, TATDN2, ZNF500, ZNF629, DCAF12L2, PCDHB15, SH3KBP1, SVIL, OR13D1, CDH12, PCDHA6, CD209, CFHR2, EIF2AK4, ZNF229, RTL8B, BRINP3, DCN, MPHOSPH10, HEPH, GPM6A, ZNF467, PHF8, CEP131, RANBP2, BLTP1, DPYD, GCC1, AMER2, DNAH5, COL20A1, SPATA6, PIGR, FOXC2, CBX5, AGAP5, ODF1, UPF1, HDAC6, SEC14L2, PIGN, SLC66A3, POLR2B, FLG2, KRTAP10-6, ARMC6, LRRIQ4, TSPAN18, FSCN3, KRTAP5-8, ZNF3, ZNF558, DMXL2, TRRAP, SLCO1B3, NPHP3, MXI1, CALB2, WWC3, PCDHB4, OR8A1, CDHR5, ZNF674, ACTB, TPPP, PCDHA5, SPATA31A6, KIF21B, ZNF442, ELFN1, CDH9, TNS1, ABTB1, FAM186A, SPANXN5, CLSTN1, GLOD5, EMILIN1, CD1E, ADGRG4, PSMC1, LTBP3, USB1, MAGEB6, ENGASE, TRPS1, ZNF669, LBX2, SAMD3, NCBP2, TUBB2B, EFHB, PIF1, AICDA, SENP3, OTOP1, TFE3, TENM2, GLDC, CDH17, ZNF222, HINFP, IGDCC3, CHST15, POLR3A, ZNF727, KCNIP2, ACR, TGM6, POM121, TRMT2B, MASP1, ERBB4, MLLT1, TBP, PATJ, LMF2, TP53, KMT2C, NSD2, KLC1, TTN, PTPRD, ZNF721, SHTN1, FLVCR2, DIPK2B, TAS2R60, BEX4, LPAR5, DPP6, ADGRG2, MTCL1, GHSR, MPEG1, WNK2, DNAH12, POC1B, MUC21, MUC6, ABCA13, NACAD, GLB1, TUBB4A, GPM6B, CSNK1D, RFPL4AL1, ARMCX4, LIAT1, CTCFL, OR4N2, TAF7L, NHS, MRPL43, CMKLR1, EVX1, METAP1, UNC79, SERPINB6, PDE3B, TMEM181, ATG7, PCGF5, PRAMEF1, CDK5RAP1, PCDHA7, DMPK, PRICKLE3, MUC17, ZNF429, PDZD2, GPR139, ARHGAP22, MAGED2, ITGA4, ZNF700, GON4L, QRFPR, MAZ, FIGN, PPAN, KRT2, KRTAP5-6, FAHD1, HRH2, UTRN, ZNF709, DVL2, KCNA6, EPB41L4B, NLGN4X, RBMX, PIK3C2B, MUC4, NFIC, FAT4, ZXDA, DGKZ, NHSL2, MEPE, TMEM132C, AGO4, WEE1, ZNF493, FRMPD2, ADRA1A, RNF213, ARHGAP23, RPL13, GOLGA8K, EGR1, RBM23, KRTAP5-3, KRTAP4-9, NEFH, SPDYE1, OR4C12, PTPRB, PPP1R21, MAGEC1, ADAMTS12, KBTBD13, COL7A1, SORCS1, EML5, OR10H2, BCR, UNC13C, OR5K3, KRTAP4-8, CWC25, CHRM3, ANKRD18B, ZBTB35, KCNB1, MXRA7, KCTD1, RPS6KA6, DNMT1, OR4C16, RP1L1, MUC2, EMCN, SCUBE3, KLF4, PLXDC2, PRR35, DOHH, OR51G1, C4orf36, TUBB, PYCR1, ZNF479, ZNF782, CCDC120, LRRC40, AP2A2, ADAMTS17, UNC5D, STK11IP, ELN, PIK3CG, SATL1, MUC5B, NECTIN3, MUC3A, CACNA1A

Column: mmc8.xlsx-T1-Gene_refGene
Caption: Patient SCLC 5 Annotated Mutations by Sample
Genes (484): MS4A14, RTL8B, COL4A6, LPO, ATP10D, PFKFB1, PMFBP1, NFE2, TNS3, RNF217, RTL5, MAD1L1, PIGN, GPM6A, GPR139, GRIN2A, LAMA5, NPC1L1, CMKLR1, FBXL7, STYK1, MUC19, POM121C, NID2, PHF8, PABPC5, GARIN5B, PACRG, PTTG2, DIPK2B, KLC1, ATP8B4, ELAVL2, TBC1D25, OR10H2, GABRA3, PTH2R, CFAP47, SPATA6, GCC1, LRRN2, CD2AP, SLC26A7, CEP162, MAP4K3, NPIPB11, HEPH, UNC13C, EOLA1, MYLK4, TNFRSF4, PSMC1, SVIL, SEMA3G, GOLGA6B, HEPHL1, LBX2, CEP131, ZNF669, PTTG1IP, SPG7, MST1, CDH12, IMPDH1, MPP1, SATL1, SERPINB6, USP38, PTPRB, FRMPD3, OPCML, ZFP82, CWC25, ADGRG2, FBXL16, AK2, PPAN, PLEC, RNF31, CLEC10A, GLDC, CCL11, OR8B3, ITGA4, PAGE5, DNAH5, TENM1, LRRC40, FRMPD2, ZNF629, OR8K3, LRRC7, CNTN4, ZCCHC12, ERBB4, SPATA7, OR6N1, PCDHA10, ELFN1, AAR2, KLHDC7B, PAH, FLVCR2, ZSCAN32, AR, CHST4, IGSF1, GALK2, FBXO8, CDCA2, COL24A1, PRICKLE3, PTCD1, DNAH12, GNA12, ZNF500, PTPRD, MIA2, IL17REL, BEX4, ZBTB7C, SRP72, GON4L, WNK2, FGL2, MXI1, OR10G2, ADRA1A, SH3KBP1, HIVEP1, EMCN, SPATA31A3, OR10G9, SERPINA10, HDAC6, VPS11, CACNA1B, CD99L2, BSN, CAPN15, ARHGEF9, C8orf34, NHSL2, MRPL19, MRPL43, FERD3L, HS6ST1, SLCO1C1, ANKRD11, ODF1, TDRKH, SLC25A12, PATJ, TRIM51, DMXL2, CT47A6, ELP6, PIGR, TMX3, ARL14EPL, MUC3A, ADAMTS12, ADAMTS14, SHTN1, GOLGA8B, UTRN, TRPS1, MMEL1, FAT4, ERCC2, SCUBE3, RBMX, SMYD1, LIMA1, SLC35F1, NSD2, PLK2, BLTP1, ATG7, TWF1, SCN1A, PSG11, ADAM9, IGSF3, AKR1C2, PPP1R10, ANAPC1, SACK1G, SYNGAP1, DCAF12L2, SNX19, TMEM52B, ALOX12, GOLGA6L22, RIMS1, DDAH1, LRP3, ITGA2, LILRA4, TNK2, SEMA3E, PHF14, CARD6, ELN, DDX60L, ZNF467, NTM, VPS13C, PPP6R2, TASOR2, SANBR, RNASE7, ZXDC, SPATA31A6, DCN, GPN1, SEMA6B, SLC26A4, LRCH1, ZNF304, RIT2, ABCA1, EPB41L4B, KIF21B, OLIG1, ENGASE, NTRK1, COL1A2, ATP4A, CDH9, TRIM61, RIC1, SCN10A, CHCT1, TPR, ZNF429, ADGB, CDK5RAP1, SAGE1, NDUFAF4, WHR1, RP1L1, CRMP1, NKX2-6, IL1RAP, LRP1B, EML5, OR51G1, ADGRF5, SEZ6L, OXSR1, CCDC120, CBX5, ZNF536, CNTN2, GABRE, VANGL1, NHS, DUOX2, OR8A1, OR5K3, PDE4C, APOA4, ARMC6, HMCN1, TAS2R60, SLCO1B3, NECTIN3, NLRP5, RALYL, ABCA13, RUFY3, HDGFL2, CUL4B, SPEF2, VAPB, NFAM1, MAP4, MEF2D, POLR3A, TMEM39B, WDFY4, MUC5B, MYO18B, ACSM4, OR5AR1, SST, IGSF22, ZSCAN25, SCN9A, TIMELESS, ANAPC5, C1orf226, RPS6KA6, DMD, DNMT1, NUTM2F, BTBD3, ZBTB35, HINFP, NYX, NFIC, PRR12, MUC12, POLR2J3, AKAP13, HTT, NPHP3, POC1B, DSP, VWA3A, ATP2B3, COL9A1, TNFRSF10A, AGO4, SUPT6H, TAS2R10, GK, L2HGDH, LAMB4, TRPM2, MTCL1, DMRT3, SLPI, TAF7L, NHLRC2, GATA4, OR13A1, VWC2, OR4C16, CDKL5, ZNF775, GPIHBP1, ZNF468, PIGZ, PYCR1, SCN4A, DYNC1H1, NEB, WWC3, SNX10, CLSTN1, BRWD3, MVB12A, TPCN2, SYNRG, MUC4, MTMR11, MUC16, RYR1, SH3BP5, CFAP69, BRINP3, TFE3, LAX1, LRRC32, ZNF555, PLEKHH3, SPHKAP, PDZD2, PDE3B, CPM, FTSJ1, COL7A1, ZNF679, KCTD1, HCN3, GOLGA4, TENM2, TP53, IGBP1, MAGEB6, FSCN3, MAGEC1, ABTB1, DGKZ, ANKRD18B, MAFK, SLCO4A1, PIEZO2, GGA3, SMPD1, TKTL2, IQSEC2, RASSF10, NCBP2, CFHR2, PPP1R21, UNC5D, ARHGAP22, ZAN, TOGARAM2, PLXDC2, MLLT1, PSMG1, FEZ1, IER3IP1, NFASC, AICDA, EXOC3L4, GPM6B, IGFN1, GHSR, TGM6, OR4N2, TMED3, UNC79, L1CAM, CAMK2D, PNPLA7, TCEAL6, DNAJC13, LHFPL1, OR2T11, IQSEC3, ATP8B2, PBOV1, PLD1, TRIM46, OSGEP, METAP1, OBSCN, TRMT2B, CADM3, EEA1, KBTBD13, RNF213, CACNA1A, APLP1, PCTP, GPRASP1, MTNR1B, KCNIP2, PTGFR, TRDN, ITSN2, FAM135B, MYO9B, CALB2, LPAR5, NLGN4X, LRFN2, BBX, CD1E, EFHB, ATN1, FLG2, KIF1B, ATP10B, ARID4B, ARHGAP33, OR4C12, ADGRG4, COL21A1, NRSN1, PLPP4, FSCB, TTN, SLC25A25, NOTCH2, TUBB2B, ANK2, DOHH, TNFRSF11B, FAHD1, PIK3C2B, PDE4A, PAMR1, TUBB4A, TMEM132C, ZNF229, FFAR2, CD163L1, CIAO3, ALDH1L1, SAMD3, PLXND1, LRRIQ4, COL20A1, DDX60, INO80, ABCD1, ZNF418, HMGA2

Column: mmc8.xlsx-T2-Gene_refGene
Caption: Patient SCLC 5 Annotated Mutations by Sample
Genes (513): ABCA1, STEAP2, GPM6B, WHR1, OR10H2, ADGB, APOA4, MYO18B, AR, LGR5, CADM3, PFKFB1, ANKRD36C, ANKRD18B, CPM, PABPC5, SLC35F1, C8orf34, MXI1, TAS2R60, OR51G1, EXOC3L4, WDFY4, CNTN4, NDUFAF4, ZNF629, MUC3A, PPP6R2, PSMD3, CAMK2D, MUC5B, ODF1, STYK1, LRRC4B, INO80, PLXND1, DDX60, SPG7, TOP3B, CD1E, VANGL1, ANKRD11, PLN, DNAH12, HMCN1, HEPHL1, AAR2, CUL4B, CRMP1, SPEF2, ZNG1A, GPRASP1, ATP8B2, ANAPC5, NAV3, ZNF775, FAM171B, ACSM4, BRINP1, CIAO3, KCNIP2, SLCO1B3, FOXK2, POLR2J3, DIPK2B, SLC25A25, OR13D1, NLRP8, ZNF468, DDX60L, TRDN, LPAR5, FBXL7, COL20A1, FERD3L, FSCB, GK, ALOX12, KIF21B, LBX2, SCN9A, SERPINB6, PTPRD, PCDHA5, LRRC40, DOHH, TRPS1, PRR35, USP38, OR8A1, UTRN, TENM2, GABRA3, GOLGA8N, IGSF22, ARHGAP22, SATL1, DMD, NTRK1, OR13A1, AHNAK2, NFASC, CFAP69, IL1RAP, RIMS1, TDRKH, LMTK3, KPNB1, CDH23, CMKLR1, GLDC, OR8K3, DLGAP4, MRPL19, COL1A2, TNFRSF10A, FTSJ1, PPP1R21, ZNF500, ZNF669, CALB2, UNC5D, OLIG1, LRRN2, SLC26A4, ELN, LIMA1, ARHGEF9, PCDHA10, ADGRG2, PTPRB, ZNF679, ATP8B4, DCN, COL7A1, PHF8, ADGRG4, DNAJC13, IQSEC2, TAS2R10, PMFBP1, CPS1, LRCH1, LRRC7, ZNF467, OR4C12, ETS2, TUBB4A, SH3KBP1, RYR2, TBC1D9B, PAGE5, PDZD8, NHS, SAGE1, GDPD2, FLG2, NHLRC2, RNASE7, SPANXN5, RNF31, IMPDH1, BLTP1, ZNF232, SLCO1C1, PRICKLE3, PCTP, MS4A14, PYCR1, HDAC6, ARL14EPL, FSCN3, BBX, UNC79, GARIN5B, IER3IP1, PSMG1, SPATA31A3, TMEM52B, ZNF229, MAFK, HEPH, HINFP, OR10G2, CDKL5, ELP6, KRTAP5-5, EFHB, MIA2, ABCA13, SPHKAP, DNMT1, GGA3, SVIL, MRPL43, OBSCN, RNF213, GGT1, RPS6KA6, WWC3, FRMPD2, CDK5RAP1, FFAR2, MAGED2, RUFY3, LPO, CDH12, GLOD5, DYNC1H1, SACK1G, RTL5, MTNR1B, NRSN1, GCC1, EPB41L4B, PTTG1IP, UNC13C, SCN10A, PLEC, FEZ1, PDE3B, NLGN4X, SPATA31A6, CHRM3, TRMT2B, CDCA2, NFE2, PNLIP, TMED3, LRRIQ4, RASSF10, GHSR, SMYD1, OR4C16, NECTIN3, IGSF1, PAK1IP1, TGM6, GPM6A, TTN, SLPI, GNL1, ZFP82, OR5AR1, ADAMTS12, TNFRSF11B, MAGEC1, SYNGAP1, TSPAN18, CFHR2, VWC2, TFE3, GATA4, KLHDC7B, PLEKHH3, PLXDC2, DSP, NUTM2F, TP53, CAPN15, SEMA3E, CUX1, OR2T11, ITGA2, CD300LG, GPR179, CEP162, COL21A1, SNX10, COL9A1, ABTB1, OR6N1, RPL13, IGSF3, LRP3, RALYL, PATJ, ERBB4, PRR12, TMX3, MED16, PROM1, FAHD1, IGFN1, NID2, TWF1, NCAN, DUSP5, PLK2, PIGR, L1CAM, SST, CACNA1A, CHST15, MYLK4, NKX2-6, IL17REL, PAH, DMRT3, SEZ6L, FBXO8, TASOR2, LILRA4, OPCML, ADGRF5, PIGN, L2HGDH, DGKZ, GOLGA6C, TCEAL6, LRFN2, MUC1, HMGA2, RP1L1, OSGEP, TKTL2, ANK2, BRWD3, CCDC112, F2RL1, ZAN, PDE4A, NPHP3, ADAM9, HIVEP1, MPP1, PSMC1, ERCC2, PCDH11X, ATP10D, ALDH1L1, TPCN2, EOLA1, LRRC32, CNOT1, MAP4K3, OR5H15, SVEP1, ADGRA1, KCTD1, FIBIN, BSN, AICDA, MAGEB6, ZNF469, SANBR, TPR, IQSEC3, ADAMTS14, ZNF536, RANBP3, FAT4, SNX19, ZNF418, ZNF555, GOLGA6L6, HCN3, CD2AP, GON4L, DNAH5, NHSL2, CLEC10A, C1orf226, FRMPD3, MUC4, CD163L1, SLC13A5, NSD2, PPAN, TNFRSF4, CWC25, ELAVL2, SCN1A, MAD1L1, IGBP1, MYO9B, DMXL2, POC1B, KLC1, ATG7, CHCT1, MEF2D, CBX5, MUC19, TAF7L, CCL11, NCBP2, EVX1, GNA12, ARHGAP33, PPP1R10, ATP10A, FBXL16, ZCCHC12, GPN1, EML5, HLA-DRB1, TBC1D25, MUC16, ZBTB35, GLB1L3, CCDC120, WNK2, AK2, NPC1L1, SLC7A1, NLRP5, DCAF12L1, CD99L2, FOXC2, TIMELESS, GPR139, EMCN, RIT2, SPATA6, TUBB2B, BEX4, MUC12, RBMX, BTBD3, OR5K3, VPS11, DACT1, GABRE, SPATA7, PLPP4, MLLT1, PTH2R, ITGA4, SRP72, FLVCR2, KLF10, ZSCAN25, GSTM5, ZSCAN32, ARHGAP26, DDX23, TIGAR, RTL8B, SYNRG, LAMB4, PBOV1, PIGZ, SLC25A12, RIC1, MTMR11, PTCD1, CHST4, TENM1, ENGASE, PHF14, CLSTN1, LRP1B, PIK3C2B, ELFN1, PNPLA7, SCUBE3, SPATA31F1, ARMC6, PRB3, CEP131, ADRA1A, NFIC, POLDIP2, KIF1B, SHTN1, NEB, OR4N2, APLP1, CMYA5, PTTG2, ABCD1, TOGARAM2, METAP1, KBTBD13, POPDC1, POM121C, RB1, CACNA1S, AKAP13, GPIHBP1, PHC1, TIA1, VPS13C, ITSN2, NYX, HTT, PACRG, MTCL1, LHFPL1, FAM135B, DCAF12L2, CT47A6, CDH9, AP2A2, COL4A6, POLR3A, VWA3A, PDZD2, BRINP3, OXSR1, FGL2, RNF217, PSG11, GRIN2A, SLCO4A1, AGO4, AS3MT, PLD1, RYR1, IGDCC3, TMEM132C, SAMD3

Column: mmc8.xlsx-T3-Gene_refGene
Caption: Patient SCLC 5 Annotated Mutations by Sample
Genes (407): ADAM9, ATG7, ZNF468, OR6N1, MYO9B, C8orf34, MAP4K3, TMEM196, ITGA2, SCUBE3, TPR, CSMD1, MRPL43, SMPD1, ZSCAN32, NPL, MXI1, EXOC3L4, GCC1, SLC25A25, FLVCR2, PTTG2, MUC16, EHMT1, FFAR2, SYNGAP1, TNFRSF10A, TMEM132C, ADGB, KIF1B, L2HGDH, UNC13C, JMJD1C, GLDC, METAP1, GNA12, CLSTN1, OXSR1, TIMELESS, PLK2, CHCT1, CEP162, RNF31, AGO4, TGM6, TWF1, CD2AP, DNAH12, FBXL16, TP53, PTH2R, NKX2-6, VWA3A, SST, RIMS1, PSMC1, NDUFAF4, ABCA13, LRFN2, PIGN, MUC4, IL1RAP, MS4A14, PHF14, LRRC32, KCNIP2, EMCN, SERPINB6, ALDH1L1, CWC25, PIGR, AICDA, SCN1A, KIF21B, UBC, POM121C, OLIG1, ITIH2, MST1, DMRT3, FLG2, TOGARAM2, ELAVL2, TPCN2, BARX2, ERCC2, NSUN2, CDH9, GHSR, PDZD2, ANKRD11, TNFRSF11B, VWC2, ADAMTS12, AKAP13, MIA2, EFHB, FBXL7, NLRP5, MEF2D, NFIC, NPHP3, FZR1, ZNF418, GRIN2A, UNC5D, ZNF679, GOLGA6L22, RNPEP, RUFY3, CIAO3, INTS4, TOP3B, WNK2, MAFK, PIK3C2B, BBX, FAT4, TMEM50B, SLCO1B3, PAM, PDE3B, BABAM1, HEPH, OR5K3, PNPLA7, CDH12, HMCN1, DKK2, RIT2, NHSL2, ZNF229, OPCML, MADD, DOHH, NUTM2F, PRAM1, GPN1, DNAH5, OR4C16, KCND2, CAMK2D, ANK2, CSPG4, ATP8B2, TRMT2B, OSGEP, KLC1, CLEC10A, SANBR, OR10H2, PLXND1, SLPI, ABTB1, CBX5, TNK2, ALOX12, LBX2, INO80, LPAR5, HMGA2, GOLGA8B, CAPN15, ZNF467, EPB41L4B, RBMX, FERD3L, PTCD1, AK2, ELN, FAM135B, DSP, IQSEC3, PLEC, LILRA4, NECTIN3, SPATA31A6, OR2T11, POLR3A, LRRC7, PRR12, PBOV1, VPS11, CDKN2B, UTRN, ZNF500, RYR1, FEZ1, ZSCAN25, ADRA1A, ATP13A5, LRP3, POC1B, SPG7, TTN, ZNF536, WDFY4, NEB, MAP7D3, KBTBD13, BLTP1, SEMA3E, S1PR1, MAGEB6, JAZF1, PDE4A, MTMR11, GATA4, CEP131, TAS2R60, SLC26A4, MLLT1, CNTN4, SPATA7, SCN9A, CHST4, ADGRD1, MAD1L1, PATJ, NFE2, LRRC40, SPHKAP, GPIHBP1, ZNF629, HIVEP1, TMED3, OBSCN, SEZ6L, ACSM4, TASOR2, SNX19, VANGL1, MUC3A, PPP1R21, GPM6A, OR4F5, SLC35F1, LRRN2, STYK1, RNF213, ADGRF5, PMFBP1, LPO, MUC5B, PLEKHH3, PTPRB, PSG11, COL21A1, C1orf226, ZNF555, PLXDC2, SPATA6, PLD1, DMXL2, ANKRD18B, MYO18B, TUBB4A, SMYD1, PYCR1, FGL2, SRP72, ADAMTS2, DNMT1, PCDHA10, ARMC6, RNF217, AGRN, TRPM2, LRRIQ4, SAMD3, CMKLR1, ZAN, ENGASE, WHR1, UNC79, PPP6R2, COL9A1, OR4N2, IP6K1, BTBD3, CPM, COL7A1, NPC1L1, SALL3, RNASE7, FAM228B, CADM3, ZNF503, PTPRD, NFASC, KRTAP5-5, PACRG, DCN, ITGA4, PCTP, ANAPC5, PARG, SCN10A, LAMB4, FSCN3, FRMPD2, TKTL2, RIC1, TRDN, CRMP1, TENM2, COL20A1, CCL11, NCBP2, GPM6B, RALYL, PPAN, GON4L, CWF19L1, SYNRG, ZNF669, PLPP4, OR13D1, ARL14EPL, ADAMTS14, IL17REL, TMEM52B, PIGZ, NTRK1, PNLIP, PPP1R10, APLP1, POLR2J3, CPAMD8, BRWD3, ATP8B4, ARHGAP26, ZNF775, CDCA2, TMX3, CD163L1, ARHGAP33, NSD2, CFHR2, SLCO4A1, AAR2, EML5, SPEF2, ADARB1, CDK5RAP1, ERBB4, OR10G2, MTCL1, FSCB, ELFN1, ARHGAP22, HEPHL1, ZFP82, RASSF10, RP1L1, TAS2R10, ABCA1, LRP1B, CT47A6, PAH, CFAP69, CALB2, KLHDC7B, DDX60, ATP10D, ZBTB35, ITSN2, IGSF3, GARIN5B, MAGI2, IGFN1, DDX60L, ZNF560, SACK1G, VAC14, NYX, DYNC1H1, FBXO8, VPS13C, TDRKH, TAF1C, SPATA31A3, DNAJC13, MUC19, BRINP3, COL1A2, NHS, RESF1, TRPS1, NID2, ERICH6, SLCO1C1, FAHD1, ATN1, USP38, ODF1, HTT, GPR139, LRCH1, SLC25A12, CACNA1A, CD1E, BSN, PTPN20, IMPDH1, MUC22, IER3IP1

Column: mmc8.xlsx-T4-Gene_refGene
Caption: Patient SCLC 5 Annotated Mutations by Sample
Genes (503): TMEM132C, MRPL19, EFHB, CD163L1, PSMC1, CENPU, MS4A14, CDK5RAP1, NHS, DIPK2B, GPRASP1, WWC3, ABCD1, CTAGE6, TWF1, TCEAL6, SEMA3E, PFKFB1, CFAP69, RYR1, PLD1, AAR2, IER3IP1, MUC12, CACNA2D3, ZNF667, TMEM52B, TRPS1, L1CAM, FERD3L, NID2, ATP8B4, BLTP1, TUBB2B, HDAC6, PRR35, TOGARAM2, UNC13C, IGBP1, CPM, AMER1, ARHGAP22, MLLT1, PABPC5, SATL1, MYO18B, CLEC10A, OSGEP, AGO4, TP53, ITSN2, PLD5, GHSR, ZSCAN32, MUC5B, OR8A1, DMD, C8orf34, ANAPC5, NYX, TENM1, NKX2-6, MAGEC1, UNC79, ABCA1, PPAN, ARHGEF9, PSG11, IQSEC2, LRP3, SIRPG, PDE3B, LAMB4, PCDHGA12, BRWD3, HMGA2, TAF7L, PRSS57, ENGASE, TENM2, NHSL2, CD34, COL7A1, TRIM61, POFUT1, RBMX, PEAK1, CDH9, NSL1, NUP62, OXSR1, PAGE5, MAGEB18, RALYL, SAMD3, DYNC1H1, C1orf226, ICE1, MAD1L1, TUBB4A, NTRK1, GPR139, ZBTB35, ACSM4, SHTN1, AR, KCTD1, POM121C, BTBD3, PRR12, CHCT1, TTN, FSCB, GPM6A, SLC39A6, RNF31, CMKLR1, MINPP1, ADGRG2, ARL14EPL, OR51G1, DCAF12L2, DDX60L, PMFBP1, MAGEB6, EPB41L4B, PATJ, MTCL1, NLRP5, NPHP3, COL1A2, ANK2, ALDH1L1, DSP, MUC4, ALOX12, FGL2, APOA4, SPATA32, SH3KBP1, FTSJ1, LRRN2, ITGA2, SMYD1, CD99L2, PACRG, KBTBD13, FRMPD2, TBX10, SLC25A12, RNF217, ITGA4, PDE4A, PPP6R2, TIMELESS, MAFK, ATG7, PYCR1, TMED3, ANKRD11, AADAC, CRMP1, LBX2, OR4C16, TMX3, CDCA2, GK, VWC2, NSD2, REPIN1, AICDA, PDZD2, SLCO1B3, MUC3A, NCBP2, SMPD1, BPTF, MEF2D, PCTP, RTL5, ZNF467, HEPHL1, COBLL1, KLC1, ZNF500, SAGE1, PRKG1, BACE2, FBXL16, PLXND1, ZNF775, MXI1, CIAO3, ELAVL2, DCN, SVIL, ANKRD36, ADGRF5, BEX4, FSCN3, WNK2, CBX5, GATA4, PLEKHH3, PLXDC2, SLC35F1, PIK3C2B, NHLRC2, FAHD1, TMEM196, RTL8B, DNAH12, FLVCR2, ADAMTS14, MPP1, PIGR, ADGB, ZAN, CLDN15, CT47A6, ZNF418, PNPLA7, TGM6, ODF1, DMRT3, SANBR, ISYNA1, BBX, SACK1G, MAP4K3, VANGL1, RTKN2, CCDC120, ZIM3, GARIN5B, CADM3, COL4A6, SERPINB6, SLPI, PPP1R10, PIGN, PHF14, CCL11, RUFY3, HMCN1, ABCA13, NUTM2F, SRP72, SPATA6, CDKL5, NFASC, LPIN3, SPATA31A6, DDX60, RNF144B, ELFN1, CUL4B, HEPH, GON4L, SPEF2, ECEL1, FBXO8, SYNRG, MTNR1B, DNMT1, IGSF1, CD2AP, VPS13C, EMCN, HTT, ADRA1A, IKZF5, GRIN2A, MOB2, OLIG1, FFAR2, DNAH5, RASSF10, SPATA7, UTRN, LIMA1, COL21A1, ARHGAP33, SLC25A19, FBXL7, PITPNM1, ERCC2, GNA12, OR10G2, DSCAML1, PCDHA10, SNX19, RIMS1, OR4C12, OR2AK2, ZCCHC12, VWA3A, CALB2, PTTG1IP, OR4N2, TKTL2, NTNG1, ZNF468, DOHH, ZNG1A, WDFY4, BRINP3, VPS11, CEP131, RIC1, OR13A1, MMP16, SLC26A4, MST1, CDH12, CWC25, NFE2, HRNR, FAT4, LRCH1, GABRA3, PADI4, EXOC3L4, L2HGDH, PTPRD, GABRE, COL14A1, CAPN15, NPC1L1, NLGN4X, FLG2, COL9A1, DMXL2, RNASE7, ZNF536, IL4R, NDUFAF4, LPO, SEZ6L, KCNIP2, ATP10D, NFKBIE, LILRA4, PTPN20, TBC1D25, OR2T11, SCN10A, TNFRSF11B, RNF213, OR5K3, DGKZ, CLSTN1, KRTAP10-7, SI, EXTL3, TPCN2, NEB, PRAMEF17, CCNF, SCUBE3, ZSCAN25, LPAR5, OR10Z1, TFE3, KIF1B, MYLK4, DLEC1, ARRB2, MTMR11, CDC42EP1, GCC1, RIT2, PPP1R21, RP1L1, RPS6KA6, GOLGA8N, NECTIN3, PLK2, SYNGAP1, OR8K3, IMPDH1, BSN, EML5, ZNF555, ELP6, UNC5D, DENND5B, HCN3, ATP8B2, APLP1, TAS2R60, HINFP, PRICKLE3, PIGZ, POLR3A, SLCO4A1, AK2, OPCML, IL17REL, PAH, KIF21B, DNAH10, FEZ1, NFIC, WDR45, PBOV1, ZNF629, HIVEP1, PTH2R, DNAJC13, MRPL43, ADAMTS12, CHST4, PABPC3, LHFPL1, ARMC6, OR10H2, GCKR, COL20A1, RFX1, USP38, MUC16, TPR, SPHKAP, OBSCN, PTPRB, SLCO1C1, FAM171B, PHF8, TDRKH, FRMPD3, LRP1B, ATRX, CD1E, PARP12, GPIHBP1, WHR1, ZNF780B, MIA2, TAS2R10, KRT80, OR13D1, LRRC40, PLEC, IQSEC3, METAP1, IGFN1, IGSF22, ADAM9, SPATA31A3, GLDC, TRDN, AKAP13, IGSF3, LAMC1, INO80, ADGRG4, GPN1, CNTN4, CCDC180, ERBB4, MYO9B, KLHDC7B, LRFN2, ANKRD62, STYK1, IL1RAP, CAMK2D, CEP162, SCN9A, GOLGA6L22, PTCD1, FAM135B, RAET1G, TNFRSF10A, OR5AR1, LRRIQ4, ELN, ABTB1, LRRC7, PTTG2, AHCY, ZNF679, GPM6B, SPG7, FAM228B, PLPP4, CFHR2, ZNF669, OR6N1, FLNA, TASOR2, SST, LRRC32, NRSN1, SLC25A25, TRMT2B, CACNA1A, SCN1A, ZFP82, TIE1, MUC19, ZNF229
